Paper: PMC7498599 (part 17 of 24)
Source: Rummagene, which extracts columns of genes from supplementary tables. Genes are given as human symbols even where the study used another organism, and not in the table's order.

Column: 41467_2020_18508_MOESM11_ESM.xlsx-8cell_OTX-Unnamed_3
Caption: they translocate into the nucleus at the early 1-cell stage in mice39 and the 4-to-**8**  Supplementary Data 8
Genes (689): ABCC4, ABHD14B, ABHD3, ABHD8, ACBD4, ACOT6, ACOT7, ACSM3, ACTR5, ACVR2B, ADAR, ADK, AFF1, AFF4, AFG2B, AGBL5, AGTPBP1, AIRIM, AK7, ALDH4A1, ALDOB, ALKBH1, ALX1, AMD1, AMDHD1, AMIGO2, ANKRD34B, ANKRD44, ANO3, APOL1, APOL2, APOL3, APOL4, ARHGAP18, ARHGAP26, ARHGEF4, ARL9, ARNT, ASB6, ATCAY, ATF1, ATG14, ATG3, ATP10A, ATP13A5, ATP5MC3, AVL9, B4GALT6, BBS1, BBS2, BBS7, BFAR, BHLHE41, BICDL1, BLOC1S1, BLTP3A, BLTP3B, BMI1, BMPR2, BRCA1, BRD8, BRDT, BRF1, BST2, BTBD10, BTBD3, BZW1, C12orf60, C1orf174, C2orf42, C6orf136, C7orf57, C8orf48, CAB39L, CABP4, CADM3, CADPS2, CANX, CASP8AP2, CASR, CBLN2, CCAR1, CCDC12, CCDC136, CCDC141, CCDC27, CCDC39, CCDC9, CCNB2, CCNH, CCSAP, CD3D, CD3G, CD44, CD82, CDC123, CDC42EP3, CDC50B, CDC7, CDCA8, CDK17, CDK6, CDR2, CEBPZOS, CELF6, CENPK, CENPS, CENPU, CEP128, CEP135, CEP55, CFI, CHMP2A, CHURC1-FNTB, CISD2, CLIC6, CLINT1, CLMB, CNDP1, CNOT1, CNOT6L, CNRIP1, CNTFR, CNTLN, COG6, COG8, COIL, COL17A1, COMMD1, COMMD3-BMI1, COQ3, COXFA4L2, CPEB1, CPLX3, CPNE4, CPSF2, CPT1A, CREB3, CREB3L1, CRK, CROT, CRYBG2, CRYBG3, CSNK1G3, CSRP2, CUX1, CXCR4, CYP26A1, CYP27A1, DAAM2, DBF4, DCPS, DDA1, DDX54, DESI1, DHODH, DHRS11, DICER1, DIPK2A, DLX1, DMD, DNAJC17, DNAJC25, DNAJC25-GNG10, DNTTIP2, DOCK5, DPF2, DPPA2, DPPA4, DSE, DTHD1, DUSP26, DYNC1LI1, E2F6, EAPP, EDC4, EEF1AKMT3, EI24, EIF1B, EIF2B3, EIF3H, ELL2, ELOB, ELOVL6, ELOVL7, EMC10, EMSY, ENTREP2, ENTREP3, EPB41L2, EPB41L5, EPG5, EPHX1, EPHX3, ERCC3, ETF1, EVI5, EXOC8, EZHIP, FAM135A, FAM149A, FAM171A2, FAM177A1, FAM187A, FAM204A, FAM234A, FAM89A, FANCC, FASTKD3, FAT4, FBXL12, FBXO36, FBXO45, FDFT1, FDX1, FEM1B, FGD4, FIBCD1, FLOT2, FMO5, FNTB, FOXI3, FPGS, FRAT2, FRMD3, FRMD4A, FTCDNL1, FZD6, GABRA1, GARIN5A, GART, GBA3, GCLM, GCN1, GCNT4, GET1, GFOD1, GJD2, GLMN, GLO1, GMPPA, GNB2, GNG12, GNPTAB, GOSR2, GOT2, GPBP1, GPR152, GRIPAP1, GSTCD, GTF2F1, GTF2F2, GTF2IRD1, GUSB, H3C10, H4C12, HAP1, HAUS6, HAX1, HBQ1, HCK, HDAC5, HDHD2, HECTD2, HERPUD2, HLF, HMX3, HNRNPA2B1, HS3ST4, HSPBAP1, HUNK, HYDIN, ICAM5, IFT25, IL18BP, IMPDH1, INAFM1, INTS12, IQCK, IRAK2, IRAK4, IRF2BP2, IRGQ, IRX3, ITGA2B, ITGAE, JAK3, KAT2B, KAZN, KDM5A, KHDRBS1, KIF20A, KIF24, KIF2A, KLC2, KLF3, KLHL41, KLK13, KMT2C, KNOP1, LAMP2, LARP4, LCA5L, LENG1, LEPROT, LMO2, LPAR1, LPO, LRBA, LRCH3, LRP12, LRRC28, LRRC42, LRRC58, LSM7, LXN, LZTS1, MAB21L1, MAGOHB, MANBAL, MAPK1IP1L, MARCHF7, MARVELD3, MAT2A, MBIP, MCCC1, MCM10, MCU, MED12, MED17, MED7, MEGF8, MEIOC, METTL1, METTL21A, MFAP1, MICAL3, MIEF2, MKS1, MMUT, MNAT1, MOCS1, MOGS, MRPL11, MRPL34, MRPS10, MRTFB, MT-ATP6, MT-ND4L, MTIF2, MTR, MTRR, MUL1, MVB12B, NAA30, NAA35, NAAA, NACA, NANOG, NANOGP8, NAPEPLD, NBR1, NCOA6, NDUFAF4, NDUFB1, NDUFS4, NHEJ1, NHP2, NIP7, NOB1, NOP53, NOS2, NOVA1, NPEPPS, NPR1, NRM, NSL1, NSMAF, NT5C2, NT5DC1, NUCLEOLIN, NUDT4, NUDT4B, NUDT5, NUMB, NUP107, NUP205, OASL, OBI1, OGA, OLIG2, OPTN, OR8D2, OTUD7A, PAIP2B, PAPOLA, PARD3, PARD6G, PATL1, PCDH10, PCED1B, PCYT1B, PDCD2L, PDCL3, PDE4A, PDGFRA, PDIK1L, PDZK1IP1, PEA15, PEX26, PEX7, PGAM5, PGAP4, PGRMC2, PGS1, PHF14, PHF20, PHF23, PHYHD1, PI4KB, PIK3C2A, PITHD1, PITX2, PKHD1L1, PLA2G7, PLCD3, PLXNC1, PNKD, POC1A, POGLUT3, POLH, POLR1C, POLR3K, POR, PORCN, PPA1, PPARD, PPM1E, PPP1CB, PPP3CC, PPP4R3C, PPWD1, PPY, PRAF2, PRAME, PRDM14, PRKAR1A, PROS1, PRPF39, PRRX2, PSMA3, PSMD12, PSMD4, PTAR1, PTBP2, PTGIS, PTPN11, PYCR2, QPCT, QTMAN, RAB11FIP2, RAET1G, RAET1L, RALGPS2, RANGRF, RAP1GAP2, RAPH1, RARRES1, RASGEF1A, RBBP4, RBFOX2, RBM10, RBM39, RBM43, RBM6, RC3H1, RCC1, RDH16, RELN, RGS7BP, RHOBTB3, RHPN2, RIOK2, RITA1, RNF139, RNF141, RNF180, RNF25, RPAP2, RPL26, RPL4, RPP40, RPS27L, RPS6KA1, RPS9, RRM1, RRP15, RRS1, RUFY1, RUSC2, S100A8, SAC3D1, SAFB2, SALL2, SAMD8, SCAF8, SCG3, SEC22B, SELENOK, SEPTIN7, SERINC5, SERPINB8, SETD1A, SFMBT2, SFXN2, SFXN4, SGIP1, SGO1, SH3BP5L, SHB, SHQ1, SLC12A4, SLC12A8, SLC25A27, SLC25A40, SLC30A10, SLC30A3, SLC35A2, SLC35A5, SLC38A7, SLC39A8, SLC41A2, SLC49A4, SLC51A, SLC68A1, SLC6A5, SLC7A9, SLC9A9, SLU7, SLX9, SMAD6, SMAP2, SMIM20, SNRNP25, SNRPB, SNRPE, SNU13, SOD2, SON, SOS1, SOX14, SOX15, SPMIP11, SPPL2B, SPRED2, SPRTN, SPRYD7, SRPK2, SRSF12, SRSF3, STK36, STN1, STPG2, STT3A, SUCLA2, SUDS3, SULT1A1, SULT1A2, SUOX, SVEP1, SVIL, SYNC, SYNE1, SYNE3, SYNJ1, TAF1B, TAL1, TAT, TATDN3, TBC1D1, TBC1D10A, TBC1D10B, TBP, TBPL1, TDRD1, TECPR1, TFIP11, TGFA, THAP11, THAP3, THPO, TIA1, TIMM8A, TINAG, TJP3, TKT, TLK1, TLN1, TM4SF19, TM4SF5, TM9SF3, TMCC3, TMEM14A, TMEM171, TMEM192, TMEM222, TMEM33, TMEM37, TMEM53, TMEM70, TMOD4, TMX3, TOB2, TPBG, TRIB1, TRIL, TRIM34, TRIM39, TRIM43, TRIM43B, TRIM6-TRIM34, TRMT61B, TRNAU1AP, TSGA10, TSLIG1, TSLIG3A, TSPAN2, TSPAN3, TSPAN9, TSPYL1, TUT1, TUT7, TWF1, TXLNA, UBA1, UBAP2, UBE2G2, UBE4A, UBN2, UCK2, ULBP1, ULBP2, ULBP3, UNK, USH2A, USP29, USP3, USP43, VN1R4, VPS9D1, WDR1, WDR12, WDR36, WDR53, WDR76, WNT8B, WSCD1, WWP2, XAF1, XPO5, XRCC6, YIPF3, YIPF5, YPEL2, ZBTB3, ZBTB7A, ZC3H18, ZDHHC14, ZDHHC20, ZFYVE19, ZMYM4, ZMYND11, ZNF217, ZNF22, ZNF248, ZNF276, ZNF280B, ZNF300, ZNF318, ZNF554, ZNF575, ZNF576, ZNF609, ZNF618, ZNF770, ZNHIT3, ZSWIM1, ZSWIM2, ZWILCH

Column: 41467_2020_18508_MOESM11_ESM.xlsx-8cell_PITX-Unnamed_1
Caption: they translocate into the nucleus at the early 1-cell stage in mice39 and the 4-to-**8**  Supplementary Data 8
Genes (691): AAGAB, ABHD14B, ABHD3, ABHD8, ACBD4, ACOT12, ACSM3, ACTR5, ACVR2B, ADAR, ADGRL1, AFF1, AFF4, AGBL5, AHR, AK7, AKIRIN2, AKR1C4, ALDH4A1, ALDOB, ALKBH1, AMD1, AMDHD1, ANKMY2, ANKRD44, ANO3, ARAF, ARHGAP18, ARHGAP26, ARHGEF4, ARNT, ASF1A, ATCAY, ATE1, ATF1, ATG14, ATG16L2, ATG2A, ATP10A, ATP13A5, ATP5MC3, ATP5PF, ATRAID, B4GALT6, B4GAT1, BBS2, BBS4, BHLHE41, BICDL1, BLOC1S1, BLTP3B, BMPR2, BRCC3, BRD10, BRD8, BRF1, BTBD3, BTBD8, BZW1, BZW2, CAB39L, CABP4, CADM3, CAMSAP1, CAND1, CANX, CASP8AP2, CASR, CBFB, CBLN2, CBX3, CBX5, CCAR1, CCDC12, CCDC136, CCDC141, CCDC27, CCDC39, CCDC9, CCNH, CCNT2, CD200R1L, CD44, CD55, CDC123, CDC27, CDC42EP3, CDC50B, CDC7, CDCA8, CDHR3, CDK17, CDK5RAP3, CDK6, CDR2, CEBPZOS, CELF6, CENPS, CENPU, CEP55, CFAP299, CFI, CGN, CHRNB3, CIB1, CISD2, CMC4, CNDP1, CNOT1, CNOT6L, CNRIP1, CNTFR, CNTLN, COG6, COG8, COIL, COL17A1, COMMD1, COQ3, COXFA4L2, CPEB1, CPLX3, CPLX4, CPSF2, CPSF6, CR2, CREB3, CREB3L1, CREB5, CROCC, CROT, CRYBG2, CSNK1G3, CTBS, CTNNBL1, CUX1, CXCL3, CXCR4, CYP26A1, CYP27A1, DAAM2, DBF4, DBX1, DCK, DDX10, DDX50, DDX54, DEPDC7, DHODH, DHRS11, DICER1, DIPK2A, DLX1, DNAJC17, DNAJC25, DNAJC28, DNTTIP2, DOCK5, DPF2, DPPA2, DSE, DTHD1, DTX4, DUSP5, DYNC1LI1, E2F6, EAPP, EBP, EDC4, EEIG2, EFCAB5, EIF2B3, EIF2B5, EIF3H, ELF5, ELL2, ELOVL6, ELOVL7, EMC10, EME1, ENTREP2, ENTREP3, EPB41L2, EPB41L5, EPHX1, EXOC8, EZH1, FABP3, FAM124B, FAM135A, FAM177A1, FAM187A, FAM234A, FANCC, FAT4, FBXL12, FDFT1, FDX1, FGD4, FGFBP3, FMO5, FNTB, FOCAD, FOXI3, FRMD4A, FRMD7, FURIN, FZD6, GABRA1, GABRR3, GARIN5A, GBA3, GCLM, GCN1, GET1, GET4, GGACT, GGTA1, GKAP1, GLMN, GLO1, GLRA1, GM2A, GMPPA, GNG12, GNPTAB, GOSR2, GOT2, GPBP1, GPR152, GRIPAP1, GSPT1, GSTCD, GTF2E1, GTF2F1, GTF2IRD1, H1-4, H2AJ, H2BC5, HACD2, HAX1, HBQ1, HCK, HDAC5, HDHD2, HMX3, HNRNPA1, HNRNPA2B1, HNRNPL, HPS4, HUNK, IARS1, ICAM5, IFT25, IGF2, IL17F, IL18BP, IMPDH1, INA, INAFM1, INSYN2A, INTS12, INTS8, IQCH, IQCK, IRAK4, IRF1, IRF2BP2, IRGQ, ITGA2B, ITGAE, JAK3, JPT2, KAT2B, KCNMB3, KHDRBS1, KIF20A, KIF24, KIF2A, KIF2C, KLF3, KLF4, KLHL14, KLHL41, KLK13, KNL1, KNOP1, LCA5L, LCLAT1, LCT, LDLRAD3, LEPROT, LMAN2L, LMO2, LPAR1, LPO, LRCH3, LRP12, LRRC42, LYSMD3, LZTS1, MAB21L1, MAD2L1, MAGOHB, MANBA, MANBAL, MAPK1IP1L, MARCHF7, MARVELD2, MARVELD3, MASTL, MAT2A, MBIP, MCCC1, MCOLN1, MCU, MED12, MED13L, MED17, MED24, MED28, MED7, MEGF8, MEIOC, METTL21A, METTL24, MGAT1, MICAL3, MIEF2, MKS1, MLIP, MNAT1, MOCS1, MOGS, MOSPD3, MRO, MRPL11, MRPL27, MRPL34, MRPL53, MRPS10, MSL3, MT2A, MTCP1, MTIF2, MTMR2, MTR, MTRF1L, MUL1, MVB12B, NAA30, NAA35, NACC1, NANOG, NAT1, NCBP2, NCBP2AS2, NCOA6, NDUFAF4, NDUFB1, NFAT5, NFATC1, NHP2, NIP7, NOB1, NOS2, NOVA1, NPEPPS, NQO1, NR1I3, NRAS, NRBF2, NRM, NT5C2, NT5DC1, NUCLEOLIN, NUDT3, NUDT4, NUDT5, NUMB, NUP107, NUP205, ODF1, OGA, OLIG2, OPTN, OR8D2, OTUD7A, P2RX7, PAIP2B, PAPOLA, PARD3, PATL1, PAXBP1, PCDH10, PCED1B, PCLO, PCSK4, PCYT1B, PDCD2L, PDCL3, PDE1B, PDE4A, PDGFRA, PDIK1L, PDZK1IP1, PEX26, PEX7, PFDN5, PGAM5, PGAP4, PGM1, PGRMC2, PHF14, PHF20, PHF23, PHYHD1, PI4KB, PIF1, PIGZ, PIK3C2A, PITHD1, PITX2, PKHD1L1, PLA2G7, PLAC8, PLCD3, PLD5, PLXNC1, PNKD, POC1A, POLB, POLH, POLR1C, POLR3A, POP5, POR, PORCN, PPARD, PPEF2, PPM1E, PPP1CB, PPP1R36, PPP4R3C, PPY, PRAME, PRDM14, PRDM2, PREB, PRKAR1A, PROS1, PRPF39, PRRX2, PRTG, PSMA3, PSMD12, PTAR1, PTBP2, PTPN11, PTPN4, PYCR2, QPCT, QTMAN, RAB2A, RAB30, RABL3, RALA, RALGPS2, RANGRF, RAP1GAP2, RARRES1, RASGEF1A, RBBP4, RBL1, RBM14, RBM39, RBM43, RBM6, RC3H1, RCC1, RCC1L, REEP6, RELA, RELN, RHPN2, RIOK2, RITA1, RNF141, RNF168, RNF180, RNF25, RPAP2, RPL4, RPP40, RPS24, RPS25, RPS27L, RPS4Y1, RPS6KA1, RPS9, RRAS2, RRM1, RRP15, RRS1, RUFY1, RUSC2, S100A8, SAC3D1, SACK1F, SAFB2, SAG, SALL2, SAMD8, SCAF8, SCG3, SCN3B, SEC22B, SETD1A, SFSWAP, SFXN2, SFXN3, SFXN4, SGIP1, SGO1, SHQ1, SKA2, SLC12A4, SLC12A8, SLC22A3, SLC25A17, SLC25A2, SLC25A27, SLC25A40, SLC26A4, SLC30A3, SLC39A8, SLC41A2, SLC46A1, SLC51A, SLC5A6, SLC68A1, SLC6A5, SLC7A9, SLC9A9, SLC9B2, SLIRP, SLX9, SMAD6, SMAP2, SMIM20, SMTN, SNRPB, SNRPE, SNU13, SNX10, SOS1, SOWAHA, SOX15, SOX6, SPG7, SPMIP11, SPRED2, SPRTN, SPRYD7, SPSB2, SPSB4, SRPK2, SRRD, SRSF10, SRSF12, SRSF3, SSPN, STK36, STK38, STN1, STPG2, STUM, SUCLA2, SUDS3, SULT1C4, SVEP1, SVIL, SYCP1, SYNC, SYNE1, TAL1, TAT, TBC1D1, TBC1D10B, TBPL1, TECPR1, TEKT2, TFIP11, THAP11, THAP3, THUMPD2, TIA1, TIMM8A, TINAG, TJP3, TKT, TLK1, TLN1, TM4SF5, TMCC3, TMEM11, TMEM14A, TMEM171, TMEM177, TMEM192, TMEM209, TMEM222, TMEM33, TMEM37, TMEM42, TMEM70, TMEM82, TMOD4, TMX3, TOB2, TRAPPC4, TRIB1, TRIL, TRIM34, TRIM39, TRMT1, TRMT61B, TRNAU1AP, TSLIG1, TSLIG3A, TSPAN2, TSPAN9, TSPYL5, TUB, TUT1, TUT7, TWF1, TXLNA, TYMS, UBA1, UBAP2, UBE2G2, UBE2W, UBN2, UBXN4, UNK, UQCC3, UQCR10, USH2A, USP10, USP26, USP3, VCP, VEZT, VPS54, VPS9D1, WASHC1, WDR1, WDR12, WDR70, WNT8B, WSCD1, WWP2, XAF1, XPO5, YES1, YIPF3, YME1L1, YWHAQ, ZC3H12C, ZC3H18, ZDHHC20, ZFYVE19, ZMAT5, ZMYND11, ZNF217, ZNF248, ZNF276, ZNF280A, ZNF280B, ZNF300, ZNF318, ZNF576, ZNF598, ZNF609, ZNF618, ZNF770, ZNHIT3, ZSWIM1, ZSWIM2, ZWILCH

Column: 41467_2020_18508_MOESM11_ESM.xlsx-8cell_PITX-Unnamed_2
Caption: they translocate into the nucleus at the early 1-cell stage in mice39 and the 4-to-**8**  Supplementary Data 8
Genes (732): AAGAB, ABHD14B, ABHD3, ABHD8, ACBD4, ACOT12, ACSM3, ACTR5, ACVR2B, ADAR, ADGRL1, ADK, AFF1, AFF4, AGBL5, AHR, AIRIM, AK7, AKIRIN2, ALDH4A1, ALDOB, ALKBH1, AMD1, AMDHD1, ANG, ANKMY2, ANKRD44, ANO3, APOL1, APOL2, APOL3, APOL4, ARAF, ARHGAP18, ARHGAP26, ARHGEF4, ARNT, ASF1A, ATCAY, ATE1, ATF1, ATG14, ATG16L2, ATG2A, ATP10A, ATP13A5, ATP5MC3, ATP5PF, ATRAID, B4GALT6, B4GAT1, BBS1, BBS2, BBS4, BHLHE41, BICDL1, BLOC1S1, BLTP3B, BMPR2, BRCC3, BRD8, BRF1, BST2, BTBD3, BTBD8, BZW1, BZW2, C12orf60, C1orf174, C2orf42, C6orf136, C7orf57, CAB39L, CABP4, CADM3, CAMSAP1, CAND1, CANX, CASP8AP2, CASR, CBFB, CBLN2, CBX5, CCAR1, CCDC12, CCDC136, CCDC141, CCDC27, CCDC39, CCDC9, CCNC, CCNH, CCNT2, CD200R1, CD200R1L, CD44, CD55, CDC123, CDC27, CDC42EP3, CDC50B, CDC7, CDCA8, CDHR3, CDK17, CDK5RAP3, CDK6, CDR2, CEBPZOS, CELF6, CENPS, CENPU, CEP55, CFI, CHRNB3, CHURC1-FNTB, CIB1, CISD2, CLIC6, CLMB, CMC4, CNDP1, CNOT1, CNOT6L, CNRIP1, CNTFR, CNTLN, COG6, COG8, COIL, COL17A1, COMMD1, COQ3, COXFA4L2, CPEB1, CPLX3, CPLX4, CPNE4, CPSF2, CPSF6, CREB3, CREB3L1, CREB5, CROCC, CROT, CRYBG2, CSNK1G3, CTBS, CTNNBL1, CUX1, CXCR4, CYP26A1, CYP27A1, DAAM2, DBF4, DBX1, DCK, DDA1, DDX10, DDX50, DDX54, DEPDC7, DHODH, DHRS11, DICER1, DIPK2A, DLX1, DNAJC17, DNAJC25, DNAJC25-GNG10, DNAJC28, DNTTIP2, DOCK5, DPF2, DPPA2, DRC5, DSE, DTHD1, DTX4, DUSP5, DYNC1LI1, E2F6, EAPP, EBP, EDC4, EEIG2, EFCAB5, EIF2B3, EIF2B5, EIF3H, ELF5, ELL2, ELOVL6, ELOVL7, EMC10, EME1, ENTREP2, ENTREP3, EPB41L2, EPB41L5, EPHX1, EXOC8, EZH1, EZHIP, FABP3, FAM124B, FAM135A, FAM177A1, FAM187A, FAM234A, FANCC, FAT4, FBXL12, FDFT1, FDX1, FGD4, FKBP1A, FKBP1C, FLVCR2, FMO5, FNTB, FOCAD, FOXI3, FRMD4A, FRMD7, FTCDNL1, FUNDC1, FURIN, FZD6, GABRA1, GABRR3, GARIN5A, GBA3, GCLM, GCN1, GET1, GET4, GGACT, GKAP1, GLMN, GLO1, GLRA1, GM2A, GMPPA, GNG12, GNPTAB, GOSR2, GOT2, GPBP1, GPR152, GRIPAP1, GSPT1, GSTCD, GTF2E1, GTF2F1, GTF2F2, GTF2IRD1, GUSB, H1-4, H2AJ, H2BC5, H3C10, H4C12, HACD2, HAX1, HBQ1, HCK, HDAC5, HDHD2, HMX3, HNRNPA1, HNRNPA2B1, HNRNPL, HPS4, HS3ST4, HUNK, IARS1, ICAM5, IFNW1, IFT25, IGF2, IL17F, IL18BP, IMPDH1, INA, INAFM1, INSYN2A, INTS12, INTS8, IQCH, IQCK, IRAK4, IRF1, IRF2BP2, IRGQ, ITGA2B, ITGAE, ITLN2, JAK3, JPT2, KAT2B, KAZN, KCNMB3, KHDRBS1, KIF20A, KIF24, KIF2A, KIF2C, KLF3, KLF4, KLHL14, KLHL41, KLK13, KNL1, KNOP1, LCA5L, LCLAT1, LCT, LDLRAD3, LEPROT, LMAN2L, LMO2, LPAR1, LPO, LRCH3, LRP12, LRRC42, LYSMD3, LZTS1, MAB21L1, MAD2L1, MAGOHB, MANBA, MANBAL, MAPK1IP1L, MARCHF7, MARVELD2, MARVELD3, MASTL, MAT2A, MBIP, MCCC1, MCOLN1, MCU, MDM2, MED12, MED13L, MED17, MED24, MED28, MED7, MEGF8, MEIOC, METTL21A, METTL24, MGAT1, MICAL3, MIEF2, MKS1, MLIP, MNAT1, MOCS1, MOGS, MOSPD3, MRO, MRPL11, MRPL27, MRPL34, MRPL53, MRPS10, MSL3, MTCP1, MTIF2, MTMR2, MTR, MTRF1L, MUL1, MVB12B, NAA30, NAA35, NACC1, NANOG, NANOGP8, NAT1, NAT2, NCBP2, NCBP2AS2, NCOA6, NDUFAF4, NDUFB1, NFAT5, NFATC1, NHP2, NIP7, NOB1, NOS2, NOVA1, NPEPPS, NQO1, NR1I3, NRAS, NRBF2, NRM, NT5C2, NT5DC1, NUCLEOLIN, NUDT3, NUDT4, NUDT4B, NUDT5, NUMB, NUP107, NUP205, ODC1, ODF1, OGA, OLIG2, OPTN, OR8D2, OTUD7A, P2RX7, PAIP2B, PAPOLA, PARD3, PATL1, PAXBP1, PCDH10, PCDHGA11, PCDHGA12, PCED1B, PCLO, PCSK4, PCYT1B, PDCD2L, PDCL3, PDE1B, PDE4A, PDGFRA, PDIK1L, PDZD7, PDZK1IP1, PEX26, PEX7, PFDN5, PGAM5, PGAP4, PGM1, PGRMC2, PHF14, PHF20, PHF23, PHYHD1, PI4KB, PIF1, PIGP, PIK3C2A, PITHD1, PITX2, PKHD1L1, PLA2G7, PLCD3, PLD5, PLXNC1, PNKD, POC1A, POLB, POLH, POLR1C, POLR3A, POP5, POR, PORCN, PPARD, PPEF2, PPM1E, PPP1CB, PPP1R36, PPP4R3C, PPY, PRAME, PRDM14, PRDM2, PREB, PRKAR1A, PROS1, PRPF39, PRRX2, PRTG, PSMA3, PSMD12, PTAR1, PTBP2, PTPN11, PTPN4, PYCR2, QPCT, QTMAN, RAB2A, RAB30, RABL3, RAET1G, RAET1L, RALA, RALGPS2, RANGRF, RAP1GAP2, RARRES1, RASGEF1A, RBBP4, RBL1, RBM14, RBM39, RBM43, RBM6, RC3H1, RCC1, RCC1L, REEP6, RELA, RELN, RHPN2, RIOK2, RITA1, RNF141, RNF168, RNF180, RNF25, RPAP2, RPL4, RPP40, RPS24, RPS27L, RPS4X, RPS6KA1, RPS9, RRAS2, RRM1, RRP15, RRS1, RUFY1, RUSC2, S100A8, SAC3D1, SACK1F, SAFB2, SAG, SALL2, SAMD8, SCAF8, SCG3, SCN3B, SEC22B, SETD1A, SFSWAP, SFXN2, SFXN3, SFXN4, SGIP1, SGO1, SHQ1, SKA2, SLC12A4, SLC12A8, SLC22A3, SLC25A17, SLC25A2, SLC25A27, SLC25A40, SLC26A4, SLC30A3, SLC39A8, SLC41A2, SLC46A1, SLC51A, SLC5A6, SLC68A1, SLC6A5, SLC7A9, SLC9A9, SLC9B2, SLX9, SMAD6, SMAP2, SMIM20, SMTN, SNRPB, SNRPE, SNU13, SNX10, SOS1, SOX15, SOX6, SPG7, SPMIP11, SPRED2, SPRTN, SPRYD7, SPSB2, SPSB4, SRPK2, SRRD, SRSF10, SRSF12, SRSF3, SSPN, STK36, STN1, STPG2, STUM, SUCLA2, SUDS3, SULT1A1, SULT1A2, SVEP1, SVIL, SYCP1, SYNC, SYNE1, TAL1, TAT, TBC1D1, TBC1D10B, TBP, TBPL1, TECPR1, TEKT2, TFIP11, THAP11, THAP3, THUMPD2, TIA1, TIMM8A, TINAG, TJP3, TKT, TLK1, TLN1, TM4SF19, TM4SF5, TMCC3, TMEM11, TMEM14A, TMEM171, TMEM177, TMEM192, TMEM209, TMEM222, TMEM33, TMEM37, TMEM42, TMEM70, TMEM82, TMOD4, TMX3, TOB2, TRAPPC4, TRIB1, TRIL, TRIM34, TRIM39, TRIM6-TRIM34, TRMT1, TRMT61B, TRNAU1AP, TSLIG1, TSLIG3A, TSLP, TSPAN2, TSPAN9, TSPYL5, TUB, TUT1, TUT7, TWF1, TXLNA, TYMS, UBA1, UBAP2, UBE2G2, UBE2W, UBN2, UBTFL1, UBXN4, ULBP1, ULBP2, ULBP3, UNK, UQCC3, UQCR10, USH2A, USP10, USP29, USP3, VCP, VEZT, VN1R4, VPS54, VPS9D1, WASHC1, WDR1, WDR12, WDR70, WNT8B, WSCD1, WWP2, XAF1, XPO5, YES1, YIPF3, YME1L1, YWHAQ, ZC3H12C, ZC3H18, ZDHHC20, ZFYVE19, ZMAT5, ZMYND11, ZNF217, ZNF248, ZNF276, ZNF280B, ZNF300, ZNF318, ZNF576, ZNF598, ZNF609, ZNF618, ZNF770, ZNHIT3, ZSWIM1, ZSWIM2, ZWILCH

Column: 41467_2020_18508_MOESM11_ESM.xlsx-8cell_PITX-Unnamed_3
Caption: they translocate into the nucleus at the early 1-cell stage in mice39 and the 4-to-**8**  Supplementary Data 8
Genes (734): AAGAB, ABHD14B, ABHD3, ABHD8, ACBD4, ACOT12, ACSM3, ACTR5, ACVR2B, ADAR, ADGRL1, ADK, AFF1, AFF4, AGBL5, AHR, AIRIM, AK7, AKIRIN2, ALDH4A1, ALDOB, ALKBH1, AMD1, AMDHD1, ANG, ANKMY2, ANKRD44, ANO3, APOL1, APOL2, APOL3, APOL4, ARAF, ARHGAP18, ARHGAP26, ARHGEF4, ARNT, ASF1A, ATCAY, ATE1, ATF1, ATG14, ATG16L2, ATG2A, ATP10A, ATP13A5, ATP5MC3, ATP5PF, ATRAID, B4GALT6, B4GAT1, BBS1, BBS2, BBS4, BHLHE41, BICDL1, BLOC1S1, BLTP3B, BMPR2, BRCC3, BRD8, BRF1, BST2, BTBD3, BTBD8, BZW1, BZW2, C12orf60, C1orf174, C2orf42, C6orf136, C7orf57, CAB39L, CABP4, CADM3, CAMSAP1, CAND1, CANX, CASP8AP2, CASR, CBFB, CBLN2, CBX5, CCAR1, CCDC12, CCDC136, CCDC141, CCDC27, CCDC39, CCDC9, CCNC, CCNH, CCNT2, CD200R1, CD200R1L, CD44, CD55, CDC123, CDC27, CDC42EP3, CDC50B, CDC7, CDCA8, CDHR3, CDK17, CDK5RAP3, CDK6, CDR2, CEBPZOS, CELF6, CENPS, CENPU, CEP55, CFI, CHRNB3, CHURC1-FNTB, CIB1, CISD2, CLIC6, CLMB, CMC4, CNDP1, CNOT1, CNOT6L, CNRIP1, CNTFR, CNTLN, COG6, COG8, COIL, COL17A1, COMMD1, COQ3, COXFA4L2, CPEB1, CPLX3, CPLX4, CPNE4, CPSF2, CPSF6, CREB3, CREB3L1, CREB5, CROCC, CROT, CRYBG2, CSNK1G3, CTBS, CTNNBL1, CUX1, CXCR4, CYP26A1, CYP27A1, DAAM2, DBF4, DBX1, DCK, DDA1, DDX10, DDX50, DDX54, DEPDC7, DHODH, DHRS11, DICER1, DIPK2A, DLX1, DNAJC17, DNAJC25, DNAJC25-GNG10, DNAJC28, DNTTIP2, DOCK5, DPF2, DPPA2, DRC5, DSE, DTHD1, DTX4, DUSP5, DYNC1LI1, E2F6, EAPP, EBP, EDC4, EEIG2, EFCAB5, EIF2B3, EIF2B5, EIF3H, ELF5, ELL2, ELOVL6, ELOVL7, EMC10, EME1, ENTREP2, ENTREP3, EPB41L2, EPB41L5, EPHX1, EXOC8, EZH1, EZHIP, FABP3, FAM124B, FAM135A, FAM177A1, FAM187A, FAM234A, FANCC, FAT4, FBXL12, FDFT1, FDX1, FGD4, FKBP1A, FKBP1C, FLVCR2, FMO5, FNTB, FOCAD, FOXI3, FRMD4A, FRMD7, FTCDNL1, FUNDC1, FURIN, FZD6, GABRA1, GABRR3, GARIN5A, GBA3, GCLM, GCN1, GET1, GET4, GGACT, GKAP1, GLMN, GLO1, GLRA1, GM2A, GMPPA, GNG12, GNPTAB, GOSR2, GOT2, GPBP1, GPR152, GRIPAP1, GSPT1, GSTCD, GTF2E1, GTF2F1, GTF2F2, GTF2IRD1, GUSB, H1-4, H2AJ, H2BC5, H3C10, H4C12, HACD2, HAX1, HBQ1, HCK, HDAC5, HDHD2, HMX3, HNRNPA1, HNRNPA2B1, HNRNPL, HPS4, HS3ST4, HUNK, IARS1, ICAM5, IFNW1, IFT25, IGF2, IL17F, IL18BP, IMPDH1, INA, INAFM1, INSYN2A, INTS12, INTS8, IQCH, IQCK, IRAK4, IRF1, IRF2BP2, IRGQ, ITGA2B, ITGAE, ITLN2, JAK3, JPT2, KAT2B, KAZN, KCNMB3, KHDRBS1, KIF20A, KIF24, KIF2A, KIF2C, KLF3, KLF4, KLHL14, KLHL41, KLK13, KNL1, KNOP1, LCA5L, LCLAT1, LCT, LDLRAD3, LEPROT, LMAN2L, LMO2, LPAR1, LPO, LRCH3, LRP12, LRRC42, LYSMD3, LZTS1, MAB21L1, MAD2L1, MAGOHB, MANBA, MANBAL, MAPK1IP1L, MARCHF7, MARVELD2, MARVELD3, MASTL, MAT2A, MBIP, MCCC1, MCOLN1, MCU, MDM2, MED12, MED13L, MED17, MED24, MED28, MED7, MEGF8, MEIOC, METTL21A, METTL24, MGAT1, MICAL3, MIEF2, MKS1, MLIP, MNAT1, MOCS1, MOGS, MOSPD3, MRO, MRPL11, MRPL27, MRPL34, MRPL53, MRPS10, MSL3, MT-ATP6, MT-ND4L, MTCP1, MTIF2, MTMR2, MTR, MTRF1L, MUL1, MVB12B, NAA30, NAA35, NACC1, NANOG, NANOGP8, NAT1, NAT2, NCBP2, NCBP2AS2, NCOA6, NDUFAF4, NDUFB1, NFAT5, NFATC1, NHP2, NIP7, NOB1, NOS2, NOVA1, NPEPPS, NQO1, NR1I3, NRAS, NRBF2, NRM, NT5C2, NT5DC1, NUCLEOLIN, NUDT3, NUDT4, NUDT4B, NUDT5, NUMB, NUP107, NUP205, ODC1, ODF1, OGA, OLIG2, OPTN, OR8D2, OTUD7A, P2RX7, PAIP2B, PAPOLA, PARD3, PATL1, PAXBP1, PCDH10, PCDHGA11, PCDHGA12, PCED1B, PCLO, PCSK4, PCYT1B, PDCD2L, PDCL3, PDE1B, PDE4A, PDGFRA, PDIK1L, PDZD7, PDZK1IP1, PEX26, PEX7, PFDN5, PGAM5, PGAP4, PGM1, PGRMC2, PHF14, PHF20, PHF23, PHYHD1, PI4KB, PIF1, PIGP, PIK3C2A, PITHD1, PITX2, PKHD1L1, PLA2G7, PLCD3, PLD5, PLXNC1, PNKD, POC1A, POLB, POLH, POLR1C, POLR3A, POP5, POR, PORCN, PPARD, PPEF2, PPM1E, PPP1CB, PPP1R36, PPP4R3C, PPY, PRAME, PRDM14, PRDM2, PREB, PRKAR1A, PROS1, PRPF39, PRRX2, PRTG, PSMA3, PSMD12, PTAR1, PTBP2, PTPN11, PTPN4, PYCR2, QPCT, QTMAN, RAB2A, RAB30, RABL3, RAET1G, RAET1L, RALA, RALGPS2, RANGRF, RAP1GAP2, RARRES1, RASGEF1A, RBBP4, RBL1, RBM14, RBM39, RBM43, RBM6, RC3H1, RCC1, RCC1L, REEP6, RELA, RELN, RHPN2, RIOK2, RITA1, RNF141, RNF168, RNF180, RNF25, RPAP2, RPL4, RPP40, RPS24, RPS27L, RPS4X, RPS6KA1, RPS9, RRAS2, RRM1, RRP15, RRS1, RUFY1, RUSC2, S100A8, SAC3D1, SACK1F, SAFB2, SAG, SALL2, SAMD8, SCAF8, SCG3, SCN3B, SEC22B, SETD1A, SFSWAP, SFXN2, SFXN3, SFXN4, SGIP1, SGO1, SHQ1, SKA2, SLC12A4, SLC12A8, SLC22A3, SLC25A17, SLC25A2, SLC25A27, SLC25A40, SLC26A4, SLC30A3, SLC39A8, SLC41A2, SLC46A1, SLC51A, SLC5A6, SLC68A1, SLC6A5, SLC7A9, SLC9A9, SLC9B2, SLX9, SMAD6, SMAP2, SMIM20, SMTN, SNRPB, SNRPE, SNU13, SNX10, SOS1, SOX15, SOX6, SPG7, SPMIP11, SPRED2, SPRTN, SPRYD7, SPSB2, SPSB4, SRPK2, SRRD, SRSF10, SRSF12, SRSF3, SSPN, STK36, STN1, STPG2, STUM, SUCLA2, SUDS3, SULT1A1, SULT1A2, SVEP1, SVIL, SYCP1, SYNC, SYNE1, TAL1, TAT, TBC1D1, TBC1D10B, TBP, TBPL1, TECPR1, TEKT2, TFIP11, THAP11, THAP3, THUMPD2, TIA1, TIMM8A, TINAG, TJP3, TKT, TLK1, TLN1, TM4SF19, TM4SF5, TMCC3, TMEM11, TMEM14A, TMEM171, TMEM177, TMEM192, TMEM209, TMEM222, TMEM33, TMEM37, TMEM42, TMEM70, TMEM82, TMOD4, TMX3, TOB2, TRAPPC4, TRIB1, TRIL, TRIM34, TRIM39, TRIM6-TRIM34, TRMT1, TRMT61B, TRNAU1AP, TSLIG1, TSLIG3A, TSLP, TSPAN2, TSPAN9, TSPYL5, TUB, TUT1, TUT7, TWF1, TXLNA, TYMS, UBA1, UBAP2, UBE2G2, UBE2W, UBN2, UBTFL1, UBXN4, ULBP1, ULBP2, ULBP3, UNK, UQCC3, UQCR10, USH2A, USP10, USP29, USP3, VCP, VEZT, VN1R4, VPS54, VPS9D1, WASHC1, WDR1, WDR12, WDR70, WNT8B, WSCD1, WWP2, XAF1, XPO5, YES1, YIPF3, YME1L1, YWHAQ, ZC3H12C, ZC3H18, ZDHHC20, ZFYVE19, ZMAT5, ZMYND11, ZNF217, ZNF248, ZNF276, ZNF280B, ZNF300, ZNF318, ZNF576, ZNF598, ZNF609, ZNF618, ZNF770, ZNHIT3, ZSWIM1, ZSWIM2, ZWILCH

Column: 41467_2020_18508_MOESM11_ESM.xlsx-8cell_ZSCAN4-Unnamed_1
Caption: they translocate into the nucleus at the early 1-cell stage in mice39 and the 4-to-**8**  Supplementary Data 8
Genes (457): AAK1, ACHE, ACTN4, ACTR5, AFF1, AFF2, AFF3, AGR2, AMD1, AMH, ANGPTL1, AP5Z1, APBA3, APBB2, APOM, ARHGAP12, ASIC1, ATAD1, ATAD2, ATF6B, ATG4A, ATP10A, ATP5PF, ATP8A2, ATP8B2, B4GALNT4, B4GAT1, BAG6, BCL11B, BCORL1, BEX5, BLTP3B, BSCL2, BTBD10, C2CD2, CAB39L, CABS1, CACNA1H, CAMSAP1, CAPZA2, CBLB, CC2D1B, CCDC102A, CCDC120, CCDC136, CCDC88B, CCN1, CCNT2, CD200R1L, CD244, CD99, CDC42SE1, CELF6, CEP120, CERS6, CFAP54, CIAO1, CIC, CISD1, CLDN1, CLHC1, CLIC4, CMSS1, CNOT2, CNTN2, COCH, COPS8, CORO1C, COX18, COX7A2L, CPEB2, CRABP1, CRISPLD2, CRYM, CST7, CTDSPL, CTIF, CYP2U1, DAAM2, DAP3, DBF4, DDRGK1, DDX10, DDX46, DEGS1, DENND4C, DEPDC1B, DESI1, DLEU7, DMXL2, DNA2, DPEP1, DRC9, DRD1, DTWD1, DYRK1A, EFCAB12, EGFLAM, EHBP1L1, EHF, EIF1B, EIF4H, ELF4, EMC7, EN2, EPHA3, EPHA5, ERCC5, ERF, ERICH4, ERP29, ESYT3, EXOC3, EYA3, FAHD2A, FAM171B, FAM216A, FAM228B, FAM234A, FAN1, FAT4, FAU, FAXC, FBXO30, FCHSD2, FEZ1, FGFR4, FKBP1A, FOS, FOXS1, FSIP1, G3BP2, GABPA, GALNS, GALNT17, GAN, GFOD1, GJA3, GLO1, GNGT1, GNPAT, GPC2, GPN3, GPR155, GRAMD1A, GRIA4, GSDMD, GTF2F2, HCFC2, HMBS, HMGA2, HNRNPC, HNRNPL, HNRNPUL1, HROB, HS3ST5, HS6ST3, HTR4, IDH2, IGDCC4, IGF1R, ILDR1, IPMK, IQGAP3, ITGAV, JMJD6, JMJD7, KCNH5, KCTD11, KIAA1143, KIAA1958, KIF15, KIF16B, KIT, KLF3, KLHL1, KMT2C, KPNA3, KRTCAP3, LAMB1, LAT2, LCLAT1, LEF1, LENG9, LHX9, LIN37, LIPG, LLGL1, LPCAT2, LRIG1, LRIT2, LYRM2, MAMLD1, MAPK6, MAX, MBD3, MC4R, MCRIP2, MEDAG, MEIS1, MEN1, METAP2, METTL23, METTL26, MFSD2A, MGAT3, MIOS, MKNK2, MLLT1, MLLT11, MMP16, MOB1B, MOCS1, MON2, MPHOSPH6, MRPL49, MRPL54, MRPS6, MRTFB, MTFMT, MTMR2, MTO1, MTSS1, MUTYH, MYO10, NAA16, NAB1, NAP1L5, NASP, NCOA6, NCR3LG1, NDUFA1, NEK5, NELFE, NEURL4, NEUROD4, NFATC3, NFKB2, NFRKB, NIPAL1, NIPAL2, NKAPD1, NLE1, NOL4, NOVA1, NPNT, NPPC, NPVF, NPY5R, NR2F1, NR3C1, NR4A3, NSL1, NTN4, NTRK2, NTRK3, NUMBL, NUP43, OBI1, OLIG2, ORMDL1, OSBPL10, OSTM1, OXCT1, P2RY1, P4HA2, PABPC4L, PAGE4, PAN3, PAPOLA, PAQR9, PCK2, PCMT1, PCYT2, PDE4A, PDE6D, PDS5A, PEX11B, PFN4, PGM2L1, PHF14, PHTF1, PIH1D2, PIK3C2A, PIK3R4, PIK3R5, PIM2, PINLYP, PKDCC, PLCG1, PLD5, PLEKHA5, PLEKHH2, PMS1, PNMA8A, POF1B, POFUT4, POU4F2, PPIL4, PPM1L, PPP1CC, PPP2R5E, PRDM6, PRKAR2A, PROS1, PRR12, PRRC2C, PRRT4, PRSS2, PSMD5, PTX3, PUM2, PUSL1, PYGB, QKI, QPCTL, R3HCC1L, RAB1A, RAB43, RAB8A, RAD50, RARG, RASGEF1B, RASGRF2, RBL1, RBM39, RBPMS2, RCOR2, REEP1, RNF113A, RNF4, RNPEP, ROPN1L, RPL21, RPL32, RPL35A, RPS14, RPS27A, RPS29, SAMD14, SAP25, SATB2, SCGN, SCLY, SEMA3C, SIAH1, SKIC2, SLC10A7, SLC12A5, SLC25A40, SLC2A11, SLC30A10, SLC34A2, SLC35A3, SLC35D1, SLC36A4, SLC37A3, SLC38A4, SLC4A7, SLC67A2, SMDT1, SMIM17, SMIM19, SMURF2, SNRPD2, SNX6, SOX11, SOX4, SOX5, SPACA1, SPATA6L, SPATA7, SPICE1, SPIN2B, SPRED1, SPTAN1, SRRM3, SRRM4, SS18L2, SSR2, ST14, ST6GAL1, STC2, STK10, STMND1, STON2, STOX2, STRN, STX17, SURF1, SURF2, SYT7, SYTL2, TAC3, TACC1, TATDN3, TBC1D15, TBC1D8, TBX20, TCAIM, TET3, TFAP4, TFDP1, TFPI2, THAP11, THBD, TIGD2, TINAGL1, TM9SF2, TM9SF3, TMCC3, TMEM106B, TMEM116, TMEM127, TMEM131, TMEM184B, TMEM209, TMEM248, TNPO1, TRAPPC2L, TRIB1, TRIM10, TRIM28, TSPAN2, TSPAN33, TTC27, TTC5, TTC9, TTK, TUBB2A, UBE2O, UBE2W, USP15, VAT1L, VGLL4, VPREB1, VPS35L, VPS54, WDR19, WIPI2, WNT1, XKR8, XRCC1, XRCC3, XRCC6, YIF1B, ZBTB11, ZFAND1, ZFYVE21, ZMAT3, ZMYND11, ZNF420, ZNF451, ZNF652, ZNF771, ZNF827, ZSWIM8

Column: 41467_2020_18508_MOESM11_ESM.xlsx-8cell_ZSCAN4-Unnamed_2; 41467_2020_18508_MOESM11_ESM.xlsx-8cell_ZSCAN4-Unnamed_3
Caption: they translocate into the nucleus at the early 1-cell stage in mice39 and the 4-to-**8**  Supplementary Data 8
Genes (468): AAK1, ACAP1, ACHE, ACTN4, ACTR5, ADK, AFF1, AFF2, AFF3, AGR2, AMD1, AMH, ANGPTL1, ANKS1B, AP5Z1, APBA3, APBB2, APOM, ARHGAP12, ASIC1, ATAD1, ATF6B, ATG4A, ATP10A, ATP5PF, ATP8A2, ATP8B2, B4GALNT4, B4GAT1, BAG6, BCL11B, BCORL1, BEX5, BLTP3B, BSCL2, BTBD10, C1orf174, C2CD2, C3orf70, C8orf48, CAB39L, CABS1, CACNA1H, CAMSAP1, CAPZA2, CBLB, CC2D1B, CCDC102A, CCDC120, CCDC136, CCDC88B, CCN1, CCNT2, CD200R1, CD200R1L, CD244, CD99, CELF6, CEP120, CERS6, CFAP54, CIAO1, CIC, CISD1, CLDN1, CLHC1, CLIC4, CLIC6, CMSS1, CNOT2, CNTN2, COCH, COPS8, CORO1C, COX18, COX7A2L, COXFA4, CPEB2, CRABP1, CRISPLD2, CRYM, CST7, CTDSPL, CTIF, CYP2U1, DAAM2, DAP3, DBF4, DDRGK1, DDX10, DDX46, DEGS1, DENND4C, DEPDC1B, DESI1, DLEU7, DMXL2, DNA2, DPEP1, DRC9, DRD1, DTWD1, DYRK1A, EFCAB12, EGFLAM, EHBP1L1, EHF, EIF1B, EIF4H, ELF4, EMC7, EN2, EPHA3, EPHA5, ERCC5, ERF, ERICH4, ERP29, ESYT3, EXOC3, EYA3, FAHD2A, FAM171B, FAM216A, FAM228B, FAM234A, FAN1, FAT4, FAXC, FBXO30, FCHSD2, FEZ1, FGFR4, FKBP1A, FKBP1C, FOS, FOXS1, FSAF1, FSIP1, G3BP2, GABPA, GALNS, GALNT17, GAN, GFOD1, GJA3, GLO1, GNGT1, GNPAT, GPC2, GPN3, GPR155, GRAMD1A, GRIA4, GSDMD, HCFC2, HMBS, HNRNPL, HNRNPUL1, HROB, HS3ST5, HS6ST3, HTR4, IDH2, IGDCC4, IGF1R, IGLL1, ILDR1, IPMK, IQGAP3, ITGAV, JMJD6, JMJD7, KCNH5, KIAA1143, KIAA1958, KIF15, KIT, KLF3, KLHL1, KMT2C, KPNA3, KRTCAP3, LAMA2, LAMB1, LAT2, LCLAT1, LEF1, LENG9, LHX9, LIN37, LIPG, LLGL1, LPCAT2, LRIG1, LRIT2, LYRM2, MAMLD1, MAPK6, MAX, MBD3, MC4R, MCRIP2, MEDAG, MEIS1, MEN1, METAP2, METTL23, METTL26, MFSD2A, MGAT3, MIOS, MKNK2, MLLT1, MLLT11, MMP16, MOB1B, MOCS1, MON2, MPHOSPH6, MRPL49, MRPL54, MRPS6, MRTFB, MTFMT, MTMR2, MTO1, MTSS1, MUTYH, MYG1, MYO10, NAA16, NAB1, NAP1L5, NASP, NCOA6, NCR3LG1, NDUFA1, NEK5, NELFE, NEURL4, NEUROD4, NFATC3, NFKB2, NFRKB, NIPAL1, NIPAL2, NKAPD1, NLE1, NOL4, NOVA1, NPNT, NPPC, NPVF, NPY5R, NR2F1, NR3C1, NR4A3, NSL1, NTN4, NTRK2, NTRK3, NUMBL, NUP43, OBI1, OLIG2, OR13J1, ORMDL1, OSBPL10, OSTM1, OXCT1, P2RY1, P4HA2, PABPC4L, PAGE4, PAIP1, PAN3, PAPOLA, PAQR9, PCK2, PCMT1, PCYT2, PDE4A, PDE6D, PDS5A, PEX11B, PFN4, PGM2L1, PHF14, PHTF1, PIH1D2, PIK3C2A, PIK3R4, PIK3R5, PIM2, PINLYP, PKDCC, PLCG1, PLD5, PLEKHA5, PLEKHH2, PMS1, PNMA8A, POF1B, POFUT4, POU4F2, PPIL4, PPM1L, PPP1CC, PPP2R5E, PRDM6, PRDM9, PRKAR2A, PROS1, PRR12, PRRC2C, PRRT4, PRSS1, PRSS2, PRSS3, PSMD5, PTX3, PUM2, PUSL1, PYGB, QKI, QPCTL, R3HCC1L, RAB1A, RAB43, RAB8A, RAD50, RARG, RASGEF1B, RASGRF2, RBL1, RBM39, RBPMS2, RCOR2, REEP1, RNF113A, RNF4, RNPEP, ROPN1L, RPL32, RPL35A, RPL6, RPS14, RPS29, SAMD14, SAP25, SATB2, SCGN, SCLY, SEMA3C, SIAH1, SKIC2, SLC10A7, SLC12A5, SLC25A40, SLC2A11, SLC30A10, SLC34A2, SLC35A3, SLC35D1, SLC36A4, SLC37A3, SLC38A4, SLC4A7, SLC67A2, SMDT1, SMIM17, SMIM19, SMURF2, SNX6, SOX11, SOX4, SOX5, SPACA1, SPATA7, SPICE1, SPIN2A, SPIN2B, SPRED1, SPTAN1, SRRM3, SRRM4, SS18L2, SSR2, ST14, ST6GAL1, STC2, STK10, STMND1, STON2, STOX2, STRN, STX17, SURF1, SURF2, SYT7, SYTL2, TAC3, TACC1, TATDN3, TBC1D15, TBC1D8, TBP, TBX20, TCAIM, TET3, TFAP4, TFDP1, TFPI2, THAP11, THBD, TIGD2, TINAGL1, TM9SF2, TM9SF3, TMCC3, TMEM106B, TMEM116, TMEM127, TMEM131, TMEM184B, TMEM209, TMEM248, TNPO1, TOP6BL, TRAPPC2L, TRIB1, TRIM10, TRIM28, TSPAN2, TSPAN33, TTC27, TTC5, TTC9, TTK, TUBA1C, TUBB2A, UBE2O, UBE2W, USP15, VAT1L, VGLL4, VPS35L, VPS54, WDR19, WIPI2, WNT1, XKR8, XRCC1, XRCC3, XRCC6, YIF1B, ZBTB11, ZFAND1, ZFYVE21, ZMAT3, ZMYND11, ZNF420, ZNF451, ZNF652, ZNF771, ZNF827, ZSWIM8
